Source: Rummagene, which extracts columns of genes from supplementary tables. Genes are given as human symbols even where the study used another organism, and not in the table's order.

Genes (22): B3GAT2, LSAMP, PDE3A, TFAP2C, CENPA, SIM2, MMP25, RABEPK, CCSER1, CDH10, KATNA1, CARD19, NSUN7, SORCS3, ABCA2, FERD3L, ARFGAP3, NRN1, ASPHD2, TAT, MSX1, FAM20C
Column: jamanetwopen-2-e1916777.nxml--Nearest_Gene
Caption: Gene annotations and effect sizes for the 9 top-ranking CpG sites are shown in **Table 2**  Genomic Loci at Which Paternal BMI Is Associated With DNA Methylation in Offspring BloodaDifference in DNA MethylationCENPALSAMPFAM190AMSX1CDH10SORCS3PDE3ATFAP2CARFGAP3VENTXP7NSUN7B3GAT2NRN1KATNA1FERD3LFAM20CABCA2RABEPKCARD19MMP25TATCFD or ADIPSINSIM2ASPHD2PI4KAP1

Paper: PMC6991200
